Gene lists read by software from the paper's tables and supplementary files (Rummagene). Names were converted to human gene symbols, whatever the organism studied; row order is not kept.

Genes (1170): ABCA1 ABCA2 ABCA6 ABHD17B ABL1 ABO ACBD4 ACOT11 ACR ACTN2 ACTR3B ACVR1B ADA ADAM22 ADAM28 ADAM8 ADAMTS5 ADCY1 ADD2 ADGRA2 ADIPOQ ADNP2 ADPRM ADRA2C AFDN AFF1 AFF2 AFF4 AGAP1 AGBL5 AGMAT AGTR2 AHSP AIF1 AJAP1 AK2 AKAP11 AKAP8L AKAP9 AKR1C2 AKR1C3 AKT2 AKT3 ALLC ALMS1 ALOXE3 AMBP AMELY AMPD1 ANGPTL2 ANKLE2 ANKRD28 ANKRD36B AOX1 APBB2 APC API5 APOBEC3B AR ARHGAP33 ARHGDIA ARHGEF12 ARHGEF2 ARHGEF26 ARHGEF7 ARID4B ARL4A ARTN ASAH1 ASB4 ASIC1 ATAD2 ATAD5 ATF4 ATG14 ATG16L1 ATP12A ATP2A2 ATP2A3 ATP2C1 ATP6V0A4 ATP6V1G2 ATP8B4 ATP9A ATRX ATXN2L ATXN3 ATXN7L3B AURKB AXL AZU1 B3GALNT1 B4GALT6 BAX BCAS1 BCL2 BCL2L11 BCL3 BCL7A BCLAF1 BCO1 BCOR BEND5 BEX1 BEX4 BHLHE40 BIK BIRC5 BMI1 BMP1 BNIP1 BRCA2 BRD1 BRD8 BRD9 BRF2 BRME1 BSG BTBD2 BTG3 C11orf16 C19orf73 C7 CA1 CA12 CA3 CABP2 CACNA1S CACNB3 CALCB CALCRL CALD1 CALML3 CAMKK2 CAP2 CAPN10 CAPN15 CAPN6 CARD10 CASP10 CASP2 CASP8 CBX4 CCHCR1 CCNB1IP1 CCNB2 CCNE2 CCNG2 CCNI CCNJ CCNK CCNT1 CCNT2 CCT6B CCZ1B CD177 CD5 CD6 CD80 CD99 CDC14A CDC14B CDC40 CDC42 CDC5L CDC6 CDCA4 CDH11 CDK1 CDK2 CDK6 CDKN2C CDT1 CENPF CENPU CEP135 CEP170B CEP295 CEP57 CEP85 CFAP410 CFAP44 CFTR CHD3 CHML CHRNA3 CHRNA7 CHRNA9 CHRNB1 CHRNB4 CIB2 CIZ1 CKAP2 CKM CLDN10 CLEC11A CLINT1 CNN3 CNOT2 CNOT3 CNOT9 COBLL1 COCH COIL COL14A1 COL21A1 COL4A4 COL5A1 COL6A1 COLEC10 COX16 CPSF1 CREBZF CRKL CSE1L CSNK1A1 CSNK1E CSPP1 CTAG1A CTAG1B CTIF CTSG CXCL2 CXCL3 CXCL5 CYLD CYP11A1 CYP1A2 CYP2R1 CYP3A4 CYP3A5 CYRIB DAZ2 DBT DCAF1 DCAF15 DCAF16 DCAKD DCLK1 DCLK2 DCP1A DCTN4 DCX DDX11 DDX54 DEFB1 DHFR DHRS2 DHX9 DIO3 DIS3 DKK2 DLC1 DLG1 DLG3 DLX2 DMAC2L DMXL2 DNAJC2 DNAJC9 DNALI1 DNM1 DNMT3A DNMT3B DNPEP DOC2A DOHH DPPA4 DPT DR1 DRD1 DSCC1 DST DSTYK DTL DUSP10 DUSP8 DXO DYRK1A DZIP1 E2F1 E2F8 ECM2 EDNRA EDRF1 EED EEF1B2 EEF1G EEF2 EHHADH EIF1AX EIF3E EIF4B EIF4E2 EIF4G2 ELANE ELK3 ELK4 ELL2 ELOB ELOVL2 EMC3 EMD ENOX2 ENPEP ENPP4 EPB41 EPB41L1 EPB42 EPCAM EPCIP EPHB2 EPOR EPS8L3 EPYC ERAP1 ERBB4 ERG ERMAP ESM1 ETS2 EVI5 EWSR1 EZH1 EZR F2RL1 FAM153A FAM169A FANCG FANCI FARS2 FASTKD2 FBXO2 FBXO21 FCF1 FGA FGF18 FGF9 FGG FHL2 FLOT2 FLT3 FLT4 FNBP1L FOSL1 FOSL2 FOXO3B FRMD4B FRS2 FUBP1 FUT6 FXR1 FZD4 FZD6 GAB1 GABBR2 GABPB1 GABRA5 GAD1 GADD45A GADD45B GAMT GART GCOM1 GFI1 GFI1B GHRH GJA1 GJB3 GLI2 GLS GMDS GNA13 GNA15 GNAQ GNAS GNB5 GNG4 GNL3L GOLGA6B GOLGA8A GPATCH2L GPC5 GPLD1 GPR107 GPR3 GPR6 GPX7 GRHL2 GRIK5 GRK2 GRPR GSE1 GSX1 GTF2F1 GTF3C4 GTPBP1 GTSE1 GUK1 GULP1 GYPA GYPB H1-0 H1-10 H1-4 H2AC16 H2AC18 H2AC19 H2AC8 H2AZ2 H4C4 HAO1 HAP1 HAUS5 HBD HBP1 HCFC1 HCFC2 HCN4 HCRTR1 HELLS HEY2 HHEX HJURP HLA-DOA HLTF HMGA1 HMGB1 HMGCS1 HMGXB4 HNRNPA0 HNRNPA1 HNRNPDL HNRNPH1 HNRNPM HNRNPUL1 HOOK1 HOXA10 HOXA5 HOXA6 HOXA7 HOXA9 HOXB2 HOXB3 HOXB5 HOXB6 HOXB7 HS3ST3A1 HSF2 HSPA13 HSPA1B HSPA4 HTR1A IBA57 IBTK ICA1 IDH2 IDUA IFNA6 IFT38 IGF1 IGF2BP2 IGFBP2 IGFBP7 IGL IGLL1 IKBKB IKZF2 IKZF3 IKZF5 IL1A IL27RA IL6 IL6ST ILF3 INPP5D IP6K2 IPO5 ISLR ITGA4 ITGB8 ITIH4 ITM2C JADE3 JAK3 JUN JUND JUP KANK2 KAT6B KCNAB1 KCNB2 KCND2 KCNJ8 KCNK10 KCNK5 KCNMA1 KCNQ2 KCTD20 KDM5B KDM6A KDR KIF11 KIF14 KIF4A KIFC1 KIT KITLG KLF6 KLHL28 KLRC4 KMT2A KPNA5 KRT18 KRT6B KRT86 KSR1 LAD1 LANCL1 LAPTM4B LDB2 LEF1 LEPR LGALS13 LIMS2 LIPG LMAN2 LMNA LPAR4 LPIN1 LRRC37A LRRFIP1 LRRN2 LRRTM4 LTB4R2 LTBP4 LUZP1 LZTS1 MACO1 MACROD2 MAGEB3 MAGIX MAP1A MAP2K7 MAP3K2 MAP4K5 MAPK1IP1L MAPK8IP3 MAPKAPK2 MARCHF6 MATN4 MATR3 MAZ MBNL1 MBNL2 MC5R MCAM MCL1 MCM4 MCM7 MDC1 MDM2 MED13L MED24 MED6 MED9 MEF2D MEIS1 MEST METTL16 MFAP3L MGAT4C MIOS MIS18BP1 MLF1 MLLT10 MLXIP MMP16 MMP2 MMRN1 MNS1 MPHOSPH9 MPO MPP3 MPPED2 MRPL20 MS4A12 MSH5 MSH6 MSX1 MTA1 MTA2 MTF2 MTRF1L MTSS1 MUC4 MUC5AC MXD4 MYB MYBL2 MYCN MYH11 MYH15 MYO3B NAB1 NAB2 NALF2 NAP1L2 NCALD NCAPG NCAPH2 NCKIPSD NCOR2 NDUFA5 NEBL NEFL NEIL3 NEK2 NEK3 NEO1 NET1 NF1 NFAT5 NFATC2IP NFATC3 NFIB NFKB2 NFRKB NFX1 NIPSNAP3B NKTR NMBR NME3 NME4 NNMT NONO NOP53 NOX5 NPAP1 NPC1 NPIPB3 NPR3 NPTX2 NR1D2 NR2C1 NR2F2 NR2F6 NREP NRG2 NRIP1 NRXN2 NSD2 NSMF NT5DC2 NTN1 NTN3 NUCB2 NUDCD3 NUDT4 NUMA1 NUSAP1 OBSL1 ODAD2 ODAM ODF2 OGA OGN OGT OR5V1 ORAI2 OSGIN2 OSTM1 OTUD3 OTUD4 PABPC1 PABPC3 PABPN1 PAGE1 PAGE4 PAIP1 PAQR3 PARD6B PARP2 PASK PATZ1 PAX4 PAX8 PAXBP1 PCDH1 PCDH7 PCDHA2 PCDHA5 PCDHB8 PCGF3 PCLAF PCM1 PDAP1 PDE10A PDE12 PDE1A PDE4C PDE4D PDGFD PDK1 PDLIM1 PDLIM4 PDLIM5 PDS5A PEG3 PEX11A PFAS PHAF1 PHC3 PHF8 PIAS2 PIK3IP1 PIK3R1 PKIG PLAC8 PLCE1 PLCH1 PLCH2 PLEC PLEKHA5 PLEKHS1 PLK2 PLK4 PLN PLPPR3 PLXNB1 PNN PNPLA2 POFUT2 POGZ POLR1D POLR1F POM121 POPDC3 POU2F2 PPDPF PPFIBP1 PPIA PPP1R16B PPP2R2B PRAME PRC1 PRDM2 PRIM2 PRKAA2 PRKAR2B PRKD1 PRLR PRNP PROM1 PRP4K PRPF18 PRPF19 PRPF6 PRRC2B PRRC2C PRRG4 PRTN3 PSME4 PTBP1 PTBP2 PTH2R PTK2 PTMA PTN PTP4A1 PTPRD PTPRF PTPRO PTTG1 PTX3 PUM1 PXMP2 R3HCC1L RAB11B RAB27B RAB2A RAB7A RACK1 RAD51D RADX RALGDS RANBP10 RANBP9 RASA3 RAVER2 RBKS RBM26 RBM48 RBM5 RCC1 RCOR3 RECK RECQL5 RELB REPS1 RERE RETREG1 RFC3 RFX5 RGS17 RGS3 RHAG RHCE RHEB RHO RHOBTB3 RIF1 RIMS2 RIOK3 RNASE3 RNASEH1 RNASEH2B RND2 RNF125 RNF19A RNF220 RNF40 RPL10 RPL10L RPL12 RPL13 RPL13A RPL14 RPL15 RPL17 RPL18A RPL21 RPL22 RPL23A RPL24 RPL27A RPL28 RPL29 RPL3 RPL30 RPL31 RPL32 RPL34 RPL35 RPL35A RPL36 RPL36A RPL37A RPL38 RPL4 RPL5 RPL7 RPL8 RPLP1 RPLP2 RPS15 RPS15A RPS17 RPS18 RPS19 RPS2 RPS20 RPS21 RPS23 RPS24 RPS25 RPS27 RPS27A RPS29 RPS3 RPS3A RPS4X RPS5 RPS6 RPS7 RPS8 RRAD RRBP1 RREB1 RRP1B RRP8 RSL1D1 RSL24D1 RSPH6A RSRC2 RTCA RTF1 RUNDC3A RUNX1 RUNX1T1 RUNX2 RYR2 S100A3 SAG SAP30 SARS2 SAYSD1 SCAF4 SCAI SCHIP1 SCMH1 SCNN1A SEC24D SELENOP SEMA4C SENP7 SEPTIN6 SERPINA4 SERPINB4 SETD2 SF3A1 SFPQ SFSWAP SH3GLB2 SH3PXD2A SHANK2 SHCBP1 SHISAL1 SIGLEC6 SINHCAF SIRAL2 SIRT3 SIVA1 SKA1 SKP2 SLC15A1 SLC17A7 SLC22A7 SLC22A8 SLC25A10 SLC25A16 SLC25A23 SLC25A36 SLC2A1 SLC2A10 SLC2A4RG SLC2A5 SLC35G2 SLC38A4 SLC39A8 SLC43A1 SLC44A5 SLC4A4 SLC4A7 SLC66A3 SLC7A1 SLIT1 SMARCA1 SMARCA4 SMARCB1 SMARCC1 SMARCD1 SMC3 SMC4 SMG7 SMN1 SMOX SMTN SMURF1 SMYD3 SNRNP70 SNTB2 SNX7 SOCS1 SOCS3 SOX4 SP4 SPAG4 SPATA7 SPINK2 SPON1 SPRY1 SPTA1 SPTLC2 SRCAP SREK1 SRGAP3 SRRM2 SRRT SRSF10 SRSF11 SRSF5 SS18 SSBP1 SSBP2 SSX2IP ST7 STC1 STIL STK3 STMN1 STMN3 STON1 STX16 SUGCT SUGP2 SULF1 SUPT3H SWAP70 SYBU SYT1 SYT2 TADA2A TAF1D TAF9B TAPT1 TARBP1 TARP TAS2R13 TBXA2R TCAF1 TCF3 TCF4 TELO2 TEX13A TF TFAP2A TFDP2 TFIP11 TFPI TFR2 TGM5 THBS1 THRA THSD1 THUMPD2 TK1 TLE4 TLK1 TLX1 TM4SF1 TM7SF3 TMCC2 TMEM156 TMEM259 TMOD2 TMSB15B TNFRSF10D TNFRSF11B TNFRSF4 TNFRSF6B TNFSF9 TNK2 TNNT3 TNPO2 TNRC6B TNS2 TOE1 TOMM20 TP63 TPBG TPM1 TPR TPSAB1 TPSB2 TPX2 TRAF4 TRH TRIM13 TRIM16 TRIM17 TRIM29 TRIO TROAP TRPC1 TRPC6 TRPM3 TRPV5 TSPOAP1 TTC12 TTC19 TTC38 TUBG2 TUBGCP2 TUG1 TUT4 TYMS U2AF2 UBE2H UBE2I UBXN4 UBXN7 UPF3A UPK1A UROD USP14 USP16 USP20 USP34 UTP18 VAMP1 VASH2 VAX2 VEGFA VEGFD VEZF1 VEZT VPS13B WASF1 WASL WDR33 WDR48 WEE1 WIZ WT1 WTAP WWC1 XBP1 XK XPNPEP2 XPO7 XRCC6 YAP1 YES1 YLPM1 ZBED4 ZBTB10 ZBTB35 ZBTB43 ZBTB5 ZBTB7A ZFP36L2 ZFP69B ZFYVE9 ZKSCAN8 ZMYM5 ZMYM6 ZNF10 ZNF117 ZNF12 ZNF134 ZNF143 ZNF195 ZNF22 ZNF224 ZNF234 ZNF24 ZNF253 ZNF264 ZNF273 ZNF3 ZNF329 ZNF335 ZNF34 ZNF345 ZNF362 ZNF407 ZNF426 ZNF43 ZNF430 ZNF443 ZNF471 ZNF473 ZNF506 ZNF529 ZNF544 ZNF550 ZNF551 ZNF571 ZNF614 ZNF665 ZNF667 ZNF695 ZNF711 ZNF771 ZNF79 ZNF814 ZNF84 ZNF91 ZSCAN18
Column: NIHMS537224-supplement-10.xlsx-Omcomine_Leuk_Signatures-Unnamed_1
Caption: strand of the reference genome (mm9), resulting in a combined average of 40X coverage (**Supplementary Table 1**)

Genes (1804): A1BG AASS ABCC1 ABCD4 ABCG1 ABHD15 ABHD17B ABI2 ABL1 ABL2 ACADM ACAT2 ACKR3 ACOT2 ACSF2 ACTR6 ACVR2B ADA ADAMTS6 ADCY6 ADCY9 ADGRA3 ADGRF3 ADGRL1 ADNP ADO ADPRM AEBP1 AFAP1L2 AFDN AFF3 AGAP4 AGBL3 AGPAT5 AIP AJUBA AK3 AKAP12 AKR1A1 AKR1B1 AKT2 ALDH5A1 ALDH7A1 ALKAL2 AMMECR1L AMOT ANKLE2 ANKRD10 ANKRD16 ANKRD26 ANKRD40 ANKRD46 ANKRD50 ANKS6 ANO1 AP1AR AP1B1 AP3M1 APCDD1 APOOL APPBP2 ARAP2 ARGLU1 ARHGAP17 ARHGAP29 ARHGAP35 ARHGAP5 ARHGEF10 ARHGEF18 ARHGEF4 ARHGEF7 ARHGEF9 ARID1A ARID1B ARID5B ARL9 ARMCX1 ARMCX2 ARMCX4 ARMCX6 ARMH4 ARPC5L ARPP19 ARPP21 ARRDC2 AS3MT ASAP2 ASCC1 ASMTL ASPHD2 ASXL1 ATAT1 ATF2 ATF7IP2 ATG4B ATN1 ATOSA ATP11C ATP5F1C ATP5MC2 ATP8B2 ATR ATRNL1 ATRX AUTS2 AXIN2 B3GALNT2 B4GALT6 BACH2 BAG6 BANK1 BBX BCAR3 BCAS4 BCCIP BCL11A BCL6B BCL7A BCOR BCR BDH2 BEND3 BEND5 BEST3 BICD1 BIN1 BKGD BLK BLMH BLNK BMF BMI1 BMP2 BMS1 BOD1 BORCS7 BPNT2 BPTF BRD3 BRF1 BRMS1L BRWD1 BTBD18 BTK BTN2A1 BTN2A2 BUB3 BUD13 BYSL C12orf76 C14orf132 C17orf100 C17orf75 C19orf12 C19orf18 C1QTNF3 C1QTNF4 C2CD3 C3orf52 C5orf24 C5orf34 C8orf58 C9orf85 CACNA1A CACNB1 CACNB3 CALN1 CAMK1D CAMK2D CAMTA1 CAND1 CAND2 CAP2 CAPN14 CAPRIN1 CAPSL CARHSP1 CARMIL2 CASD1 CASK CASKIN2 CASP7 CATSPER2 CAVIN4 CBFA2T3 CBR3 CBX2 CBX5 CCAR1 CCAR2 CCDC102A CCDC106 CCDC117 CCDC120 CCDC121 CCDC127 CCDC154 CCDC50 CCDC85C CCDC88A CCN2 CCNB1IP1 CCNG2 CCNI CCNQ CCNT2 CCT3 CCT8 CD109 CD19 CD200 CD22 CD72 CD74 CD79A CD79B CD81 CD9 CDC5L CDCA7 CDK13 CDK14 CDK18 CDK2AP1 CDK6 CDK9 CDKN2A CEACAM21 CEBPG CEL CELF1 CELSR2 CEP112 CEP128 CEP170 CEP41 CEP68 CEP70 CERK CERS4 CERS6 CFAP20 CFAP20DC CFAP251 CFAP410 CFAP97 CFDP1 CHCHD7 CHD4 CHD7 CHD8 CHD9 CHERP CHFR CHIC1 CHM CHML CHST10 CHST11 CIAO3 CIAPIN1 CIC CIITA CILK1 CIPC CLCN7 CLEC14A CLHC1 CLIP2 CLMN CLN8 CLSTN1 CMPK1 CMTM7 CMTM8 CMTR2 CNDP2 CNOT2 CNOT3 CNOT7 CNOT8 COBL COL27A1 COL5A1 COPS7B COQ10A CORO2B CORO6 COX16 COX19 CPAMD8 CPLANE1 CPSF6 CPSF7 CPXM1 CRAMP1 CREB3L4 CREBBP CREBZF CRIM1 CRMP1 CRYZL1 CSH1 CSH2 CSHL1 CSNK1D CSNK1E CSNK2A2 CSPP1 CSRNP2 CSRP2 CTC1 CTCF CTIF CTPS1 CTTNBP2NL CUEDC2 CUL7 CUX1 CXCR4 CYB5B CYB5R2 CYFIP1 CYGB CYP2R1 CYP46A1 CYRIA DAB1 DAB2IP DAGLB DBN1 DCAF16 DCHS1 DCK DCLRE1C DCP2 DDA1 DDAH2 DDHD1 DDIT4L DDR1 DDX31 DDX42 DDX47 DDX5 DDX50 DDX54 DENND11 DENR DEPP1 DFFA DGKE DGKH DHRSX DHTKD1 DHX15 DHX30 DIP2B DIP2C DIPK1B DIRAS1 DIS3L2 DISP1 DLG3 DLG5 DLL1 DMAP1 DNAAF9 DNAI4 DNAJC10 DNAJC18 DNAL1 DNHD1 DNLZ DNM1 DNMT3A DNMT3B DNPEP DNTT DOP1A DORIP1 DOT1L DPEP1 DPH5 DPH7 DPY19L4 DPYSL2 DROSHA DSG2 DTNBP1 DTX1 DUSP14 DUSP26 DVL2 DXO DYNC1H1 DYNC2I1 DYRK2 DYRK3 E2F1 E2F5 EBF1 ECHS1 ECM1 EDC3 EDEM1 EEF1G EEF2 EFCAB13 EFHC1 EFNA1 EFNA3 EFNA4 EFNB2 EGFL7 EHMT1 EHMT2 EIF1AX EIF2AK3 EIF2S3 EIF3F EIF4A2 EIF4G2 EIPR1 ELAVL1 ELFN2 ELK3 ELL3 ELOA ELOVL2 ELP5 EMP2 EMSY ENAH ENG ENKD1 ENO3 ENTPD4 ENTREP3 EPB41L2 EPB41L4A EPHA7 EPM2A EPM2AIP1 ERCC3 ERCC6L2 ERG ERGIC1 ERH ERICH1 ESD ESYT2 ETS2 ETV5 EVC2 EWSR1 EXO5 EXOSC6 EZR FAABTP FADS1 FADS3 FAIM FAM111B FAM117B FAM120C FAM135A FAM168A FAM171A1 FAM174B FAM184B FAM193A FAM199X FAM216A FAM219A FAM221A FAM3C FAM43A FAM53B FARP1 FBRSL1 FBXL14 FBXL19 FBXO11 FBXO21 FBXO31 FBXO41 FBXW7 FCHSD2 FERMT2 FGD1 FHIP2B FHIT FHL1 FIP1L1 FKBP3 FLCN FLNB FLT1 FLT3 FLT4 FMNL2 FMR1 FNBP1L FNBP4 FOXJ3 FOXK2 FOXN3 FOXO1 FOXP1 FOXP4 FPGS FRMD4B FTSJ3 FUBP1 FUBP3 FUNDC1 FUT8 FYTTD1 FZD2 FZD8 GAB1 GAB2 GABPA GABPB1 GAK GAL3ST4 GALNT7 GAMT GART GAS1 GATAD2B GATC GBP4 GCN1 GCSAM GDF11 GDI1 GEMIN8 GFPT1 GH1 GH2 GJC1 GKAP1 GLE1 GLI3 GLS GNA11 GNA12 GNA13 GNAI1 GNAS GNB1L GNB5 GNG7 GNL1 GNPTAB GOLGA3 GPALPP1 GPAM GPAT4 GPATCH2 GPATCH8 GPBP1 GPC2 GPM6B GPR137B GPR137C GPR173 GPRIN1 GPSM1 GRAMD1A GRAMD1C GRAP GRAPL GREB1 GRIK5 GRK3 GSPT2 GTF2H4 GTF2I GTF2IRD1 GTF3C5 GUCY1A1 H2AC11 H2AC15 H2AC17 H2AC7 H2BC12 H2BC5 H2BC9 H3C6 H4C8 HACD1 HACD3 HDDC2 HDIP1 HECTD2 HERC2 HERC5 HEXD HEY2 HHAT HHIP HIC2 HIP1R HIVEP2 HLA-DMA HLA-DMB HLA-DOA HLA-DPA1 HLA-DPB1 HLA-DRB4 HLA-DRB5 HMBOX1 HMCES HMG20A HMGB1 HMGN3 HMHB1 HMX2 HNRNPA1 HNRNPC HNRNPD HNRNPDL HNRNPM HNRNPR HNRNPU HOMER1 HOXA7 HPS4 HRK HSD17B7 HSDL1 HSPA14 HSPA4 HSPB1 HSPG2 ICAM2 ICOSLG ID3 IFI16 IFT22 IFT27 IFT80 IFT81 IGF2BP1 IGF2BP3 IGFBP4 IGSF8 IKZF1 IL3RA ILF3 INF2 ING4 ING5 INKA1 INO80 INO80C INPP5E INSR INTS1 INTS3 INVS IPO7 IPO9 IQCK IQCN IRAG2 IRF2BP1 IRF2BPL IRGM IRGQ IRS1 IRX1 ISG20 ITGA5 ITIH3 ITPR1 ITPR3 JADE3 JAM2 JCAD JPH1 JUP KANK2 KANSL1L KAT2A KAT6A KAT6B KAT8 KATNAL2 KATNIP KCMF1 KCNA5 KCNK12 KCNMB4 KCNN1 KCTD1 KCTD15 KCTD20 KCTD3 KDELR1 KDM1A KDM2A KDM2B KDSR KHDC1 KHDRBS1 KHDRBS3 KHNYN KIAA0753 KIAA1143 KIF16B KIF2A KIN KIZ KLC2 KLC4 KLF12 KLF8 KLHL20 KLHL24 KLHL5 KLHL6 KMT2A KMT2E KPNA5 KPNB1 KRABD4 KRABD5 KRI1 KTN1 LAMC1 LARGE1 LARGE2 LAS1L LCN10 LCN6 LCN8 LCORL LDLRAD4 LDOC1 LEF1 LETM1 LGALS3BP LGALS9 LGR5 LHFPL1 LIG4 LIMD1 LIMS2 LIN7B LMF1 LNPEP LOC728743 LOXL2 LPAR6 LPIN1 LPP LRCH1 LRIG1 LRP5 LRP6 LRRC39 LRRC3B LRRC70 LRRC8B LRRC8C LRRN2 LSM2 LSM7 LUC7L LUC7L2 LUC7L3 LUZP1 LYG1 LYRM4 LZTS2 MACF1 MACROD2 MAGED1 MAGED4 MAGED4B MAGEF1 MAGEH1 MAGI2 MAGI3 MAGOH MAML2 MAML3 MANEAL MAP1A MAP2K5 MAP4 MAP4K3 MAP4K4 MAP7D3 MAPK1IP1L MAPK8 MAPK8IP3 MAPKBP1 MAPRE2 MARCKSL1 MARK4 MBTD1 MCCC1 MCFD2 MCM3AP MCUR1 MDC1 MDK MDM2 MDM4 MEAK7 MED12 MED14 MED17 MED19 MED20 MED28 MEF2A MEF2C MEF2D MEGF8 MEN1 METTL16 METTL6 MEX3A MEX3B MEX3C MGA MGAT5B MGMT MIB1 MIB2 MICALL1 MIER3 MILR1 MIMS1 MLLT11 MLXIP MME MMP11 MMP28 MOB3B MORC2 MOV10 MPRIP MPZL1 MRGBP MRPL19 MRPL36 MRPL45 MRPS26 MRPS6 MRTFB MSANTD2 MSH6 MSI2 MSX1 MTA1 MTA3 MTCL1 MTCL2 MTF2 MTG1 MTMR1 MTNAP1 MTUS2 MUTYH MX1 MYB MYBPC2 MYCBP2 MYH3 MYL6B MYLK MYO10 MYO18A MYO18B MYO1B MYO5C MYRIP N4BP2 NAA25 NAA30 NAA38 NAA40 NAP1L1 NASP NAV1 NAXE NCALD NCBP2 NCLN NDUFA5 NEGR1 NEIL1 NEIL2 NEK4 NEK8 NELFA NEMF NEURL1B NF1 NFE2L1 NGLY1 NHSL1 NIBAN3 NIN NINL NIPA1 NIPBL NIPSNAP1 NIPSNAP3B NISCH NKAIN4 NMT1 NMT2 NOL4L NOL8 NONO NOP53 NOP56 NPIPB3 NPM1 NPR1 NPY NR3C1 NREP NRIP1 NRL NRM NRN1 NRXN2 NRXN3 NSUN7 NT5C3B NT5DC2 NT5E NTHL1 NUCKS1 NUFIP1 NUFIP2 NUMA1 NUP153 NUP205 NUP88 OCIAD1 OFD1 OGFOD1 OR5P2 ORMDL2 OSBPL7 OTUD3 OTUD6B P4HA2 PABPN1 PACC1 PACS2 PACSIN2 PACSIN3 PAG1 PAIP1 PAIP2 PALD1 PALM PALM2AKAP2 PAN3 PANX1 PAOX PAPOLA PARD3 PARP1 PARP11 PARP14 PARP15 PATZ1 PBLD PBRM1 PBXIP1 PCBP4 PCDH9 PCDHB14 PCDHGA1 PCDHGC3 PCED1A PCGF3 PCGF6 PCLO PCYT1A PDCD5 PDCL PDCL3 PDE8B PDF PDLIM1 PDS5A PDS5B PDZD11 PEBP1 PELI3 PELP1 PEX1 PFKL PFKP PGBD1 PHB1 PHC1 PHETA1 PHF10 PHF11 PHF14 PHF2 PHF8 PHLDB2 PHLPP1 PHYH PI4K2B PI4KA PIAS2 PIK3AP1 PIK3C2B PIK3CA PIP4K2B PIP5K1A PJVK PKD1 PKD2 PKN3 PLA2G15 PLA2G6 PLCH1 PLEKHA5 PLEKHG2 PLEKHG4B PLEKHO1 PLGLB1 PLXNA1 PLXNA3 PLXNB1 PLXNB2 PM20D2 PMAIP1 PNISR PNMA3 PNPLA7 POGZ POLE POLH POLR1H POLR3D POPDC1 POU2AF1 POU2F1 POU4F1 PPARA PPARD PPFIBP1 PPM1K PPP2R2C PPP2R3B PPP2R5E PPP3CC PPP4R2 PPP6R2 PRAG1 PRCC PRCD PRDM15 PRDX1 PRELID3B PRKCE PRKCI PRKD2 PRKRA PRKRIP1 PRKX PRMT1 PRMT5 PROCA1 PRPF8 PRR3 PRRC2A PRRC2B PRRC2C PRXL2A PSD3 PSMA1 PSMA6 PSME1 PSME2 PSME4 PSPH PTCD1 PTEN PTGR2 PTGR3 PTK2 PTK7 PTMA PTOV1 PTP4A3 PTPDC1 PTPMT1 PTPRCAP PUF60 PUM1 PURB PWP1 PXDN PYGO2 QRICH2 QRSL1 QSER1 R3HDM1 RAB12 RAB15 RAB4A RABEP1 RABEP2 RABGAP1 RAD18 RAD52 RAD54L2 RADIL RAG1 RAG2 RAI1 RAI14 RALA RALGPS1 RANBP3 RANBP6 RANGRF RAPGEF3 RAPGEF5 RASA4 RASAL1 RASAL2 RASD1 RASEF RB1 RBBP4 RBBP6 RBFA RBM10 RBM15B RBM17 RBM26 RBM28 RBM41 RBM5 RBM6 RBMX RBMX2 RC3H2 RCAN1 RCBTB1 RCBTB2 RCC2 RCN2 RCSD1 RDH11 RDH14 RECK REEP3 REPS1 RETREG1 REV3L RFTN1 RFX5 RFX7 RGL1 RGMA RGS12 RGS5 RHOC RHPN2 RIC1 RIMKLB RNASEH2B RNF213 RNF31 RNFT2 RNPS1 RP9 RPAIN RPAP1 RPAP2 RPGRIP1L RPL10 RPL10A RPL13 RPL13A RPL14 RPL15 RPL17 RPL27A RPL28 RPL31 RPL35A RPL37 RPL39L RPL5 RPL6 RPL7L1 RPL9 RPS10 RPS15A RPS19 RPS28 RPS4X RPS6KA2 RPS8 RPSA RPTOR RRAGB RRP1B RSF1 RTKN RTRAF RTTN RUBCN RUFY2 RUFY3 RUNX1 RXRB S100A1 S100A13 SAFB SALL2 SAPCD1 SAV1 SBF1 SCAF4 SCAI SCAP SCARB1 SCARB2 SCARF1 SCD5 SCHIP1 SCMH1 SCML2 SCRIB SCRN2 SDC2 SDCCAG8 SDHA SDK2 SDR39U1 SEC61A2 SELENOH SEMA3F SEMA6A SEMA6C SEPHS1 SEPTIN11 SEPTIN6 SEPTIN9 SERHL2 SESTD1 SET SETBP1 SETD4 SETD5 SETD7 SETDB2 SETX SF3A2 SF3B2 SF3B3 SFMBT1 SFSWAP SGCB SGSM3 SH2D3C SH2D4B SH3PXD2A SH3RF1 SH3RF3 SH3TC1 SHANK3 SHFL SHROOM3 SIGLEC15 SIMC1 SIN3B SINHCAF SIPA1L2 SKIC3 SLAIN1 SLC12A2 SLC16A1 SLC16A2 SLC23A1 SLC25A14 SLC25A25 SLC25A29 SLC27A3 SLC35B4 SLC35D1 SLC35E3 SLC38A1 SLC38A2 SLC39A6 SLC41A1 SLC41A3 SLC4A2 SLC4A7 SLC5A3 SLC7A3 SLC9A7 SMAD1 SMAD2 SMAD4 SMAD5 SMAGP SMARCA4 SMARCA5 SMARCB1 SMARCC1 SMARCC2 SMARCD1 SMARCD2 SMARCE1 SMC6 SMS SMURF2 SMYD4 SNAPC4 SNRNP200 SNRNP48 SNRNP70 SNRPB2 SNRPE SNRPN SNURF SNX2 SNX25 SNX29 SNX6 SOCS2 SOCS4 SOCS5 SOCS7 SON SORBS2 SORBS3 SOX11 SOX12 SOX4 SOX7 SP4 SPANXA1 SPANXA2 SPANXC SPATS2 SPIN1 SPINDOC SPOP SPOUT1 SPPL2B SPRING1 SPRN SPRY1 SPTAN1 SPTBN1 SRR SRSF10 SRSF3 SSBP2 SSH2 ST3GAL5 STAG3 STAP2 STARD9 STIM2 STK24 STK32B STK39 STMN1 STOX1 STRBP STS STX17 STX6 SUDS3 SUGP2 SUMO2 SUN1 SUPT3H SWAP70 SYCE1L SYMPK SYNCRIP SYNE3 SYNJ2BP SYT1 SYVN1 TAF1 TAF11 TAF1A TAF1D TAF7 TAFA5 TAP1 TAP2 TAPT1 TARBP1 TARDBP TARP TARS3 TASL TASOR2 TBC1D14 TBC1D16 TBC1D19 TBL1XR1 TCAF1 TCEA2 TCEAL1 TCF12 TCF3 TCF4 TCF7L2 TCFL5 TCL1A TCL1B TELO2 TENM4 TEP1 TERF1 TERF2 TESK1 TEX10 TFEB TGFB2 TGIF1 TGIF2 THAP2 THAP4 THAP9 THOC2 THUMPD1 TIA1 TIAL1 TIAM2 TIE1 TIGD1 TIGD7 TIMM9 TIPE1 TLCD5 TLE1 TLE5 TLR10 TM7SF2 TMCC1 TMCO4 TMED6 TMEFF1 TMEM106A TMEM131L TMEM170A TMEM243 TMEM256 TMEM263 TMEM268 TMEM39B TMEM44 TMEM8B TMEM94 TMLHE TMOD2 TMPRSS15 TMSB10 TMSB15B TMTC4 TNFRSF13C TNFSF4 TNKS TNS3 TOB2 TOGARAM1 TOMM70 TOP2B TP53 TP53BP1 TP53I13 TP53INP1 TPM2 TPM4 TPST1 TRAF3IP2 TRAF5 TRAK1 TRANK1 TRAPPC2 TRAPPC8 TRIAP1 TRIM2 TRIM22 TRIM27 TRIM32 TRIM38 TRIM44 TRIM46 TRIM5 TRIM56 TRIM73 TRIM74 TRIO TRIP6 TRMT61B TRO TRPT1 TRPV1 TRRAP TRUB1 TSPAN13 TSPAN14 TSPAN3 TSPAN33 TSPAN7 TSR1 TTBK2 TTC17 TTC21A TTC28 TTC3 TTC7A TTC9C TTF1 TUG1 TULP4 TUT4 TXLNB TYSND1 TYW2 U2AF2 UBA1 UBA7 UBASH3B UBE2A UBE2D2 UBE2E1 UBE2I UBE2N UBE2Z UBE3A UBFD1 UBQLN2 UBQLN4 UBR5 UBTD2 UBTF UBXN1 UCKL1 UCN UHRF1 UHRF2 ULK4 UNK UPF2 UPF3B UQCRB URB1 URGCP USP11 USP13 USP22 USP27X USP28 USP34 USP46 USP51 USP6NL UTP14A UTRN UXS1 VAMP5 VANGL2 VARS2 VASH2 VAV3 VEGFB VEZF1 VEZT VGLL4 VKORC1L1 VMA21 VPREB1 VPREB3 VSIG10 WASF1 WASF2 WASHC4 WDCP WDR19 WDR27 WDR54 WDR6 WDSUB1 WFS1 WIZ WRAP53 WT1 XIAP XPNPEP3 YBEY YEATS2 YLPM1 YPEL1 YTHDF2 YWHAQ YY1 ZBED1 ZBED3 ZBED5 ZBTB1 ZBTB18 ZBTB33 ZBTB35 ZBTB42 ZBTB44 ZBTB46 ZBTB8A ZC3H11A ZC3H12D ZC3H18 ZC3HAV1L ZC4H2 ZCCHC10 ZCCHC14 ZCWPW1 ZDHHC11 ZDHHC8 ZEB2 ZFP1 ZFP14 ZFP2 ZFP28 ZFP3 ZFP30 ZFP36L1 ZFP64 ZFP82 ZFR ZHX2 ZIK1 ZKSCAN1 ZKSCAN3 ZKSCAN8 ZMAT1 ZMAT3 ZMIZ1 ZMYM2 ZMYM3 ZMYM4 ZMYM5 ZMYND19 ZMYND8 ZNF10 ZNF100 ZNF107 ZNF114 ZNF117 ZNF12 ZNF124 ZNF135 ZNF138 ZNF146 ZNF174 ZNF177 ZNF184 ZNF195 ZNF20 ZNF202 ZNF217 ZNF22 ZNF226 ZNF232 ZNF24 ZNF250 ZNF251 ZNF253 ZNF254 ZNF257 ZNF26 ZNF260 ZNF263 ZNF268 ZNF274 ZNF275 ZNF280B ZNF280C ZNF286A ZNF292 ZNF302 ZNF304 ZNF32 ZNF320 ZNF322 ZNF329 ZNF337 ZNF33B ZNF345 ZNF346 ZNF347 ZNF354C ZNF358 ZNF362 ZNF37A ZNF397 ZNF415 ZNF419 ZNF420 ZNF423 ZNF426 ZNF428 ZNF43 ZNF430 ZNF432 ZNF439 ZNF443 ZNF444 ZNF445 ZNF469 ZNF48 ZNF480 ZNF496 ZNF500 ZNF506 ZNF512B ZNF514 ZNF518B ZNF519 ZNF529 ZNF544 ZNF550 ZNF554 ZNF555 ZNF566 ZNF567 ZNF569 ZNF57 ZNF579 ZNF580 ZNF581 ZNF585A ZNF594 ZNF606 ZNF607 ZNF608 ZNF614 ZNF618 ZNF624 ZNF626 ZNF627 ZNF665 ZNF669 ZNF670 ZNF675 ZNF678 ZNF680 ZNF681 ZNF682 ZNF684 ZNF703 ZNF706 ZNF709 ZNF71 ZNF738 ZNF740 ZNF75A ZNF775 ZNF782 ZNF785 ZNF792 ZNF793 ZNF821 ZNF823 ZNF827 ZNF84 ZNF85 ZNF853 ZNF875 ZNF879 ZNF91 ZNF92 ZNF93 ZNRF1 ZRANB2 ZSCAN16 ZSCAN18 ZSCAN2 ZSCAN29 ZSCAN30 ZXDA ZXDB ZZZ3
Column: NIHMS537224-supplement-10.xlsx-Omcomine_Leuk_Signatures-Unnamed_2
Caption: strand of the reference genome (mm9), resulting in a combined average of 40X coverage (**Supplementary Table 1**)

Paper: PMC3920905 (part 2 of 5)
